Source: Rummagene, which extracts columns of genes from supplementary tables. Genes are given as human symbols even where the study used another organism, and not in the table's order.

Genes (26): ACAA2 ANXA2 C1QBP CDV3 CNN2 CRYZ ECHS1 EFHD2 GOT2 HSP90AA1 HSP90AB1 HSPB1 LDHA MAPRE1 MDH2 MYL6 PDIA3 PDLIM1 PGK1 PRDX6 PRKCSH PSMF1 RAB1A RAB1B TPI1 YWHAE
Column: pone.0096418.pdf-2-Gene_Name

Paper: PMC4014500
